Paper: PMC5752544
Gene lists read by software from the paper's tables and supplementary files (Rummagene). Names were converted to human gene symbols, whatever the organism studied; row order is not kept.

Column: oncotarget-08-109587-s004.xlsx-Sheet1-Unnamed_4
Caption: these kinases were FGFR3, rearranged during transfection (RET), VEGFR1, EPHA2, EPHA4, TRKA, and SRC (**Supplementary Table 3**)
Genes (6): RET, FGFR3, EPHA2, EPHA4, NTRK1, SRC
